Source: Rummagene, which extracts columns of genes from supplementary tables. Genes are given as human symbols even where the study used another organism, and not in the table's order.

Genes (5): CD8A, GZMK, KLRB1, CD69, IL7R
Column: pgac165.nxml--Unnamed_8

Genes (5): GZMK, CD8A, GZMM, CD8B, NKG7
Column: pgac165.nxml--Unnamed_10

Paper: PMC9491696
